Paper: PMC12203922
Source: Rummagene, which extracts columns of genes from supplementary tables. Genes are given as human symbols even where the study used another organism, and not in the table's order.

Column: thnov15p7045s1.pdf-1-Antibody
Genes (6): EGFR, ITGB1, KRT14, MDK, NUCLEOLIN, PECAM1

Column: thnov15p7045s1.pdf-2-P63
Genes (5): PCNA, RARA, RBP1, RBP4, RBP7
